Paper: PMC12650760 (part 1 of 2)
Gene lists read by software from the paper's tables and supplementary files (Rummagene). Names were converted to human gene symbols, whatever the organism studied; row order is not kept.

Column: NIHMS2102290-supplement-10.csv--Gene
Genes (711): MRPS34 MTHFD1L TMEM65 SLC25A1 FIS1 IDH2 PDHB NDUFA6 STARD7 CHCHD5 ATP5MJ MRPL34 MCRIP2 FASTK MRPL19 CHCHD6 MRPS10 GLRX5 DNAJA3 CHCHD2 DDX28 YME1L1 STOML2 SFXN2 MALSU1 OGDHL MRPL32 MMAB CLPB PHB2 PRDX3 CEP89 UQCC2 TMEM14C CROT MTO1 SDHAF3 NAXE SLIRP ECI2 MTCH1 MRPL39 L2HGDH ATP5IF1 MRPS18B ABCD3 ATP5PD ACADS PRXL2A ATP5ME PTGES2 XPNPEP3 OXLD1 SSBP1 ISOC2 BCKDHB MGST1 IVD NAXD HSDL2 VWA8 NDUFAF1 MMADHC MRPL4 METAP1D MAIP1 BCAT2 NTHL1 ABCD1 ABCB10 MIX23 ATP5PB MRPL40 SERAC1 RARS2 COX7B TIMMDC1 ATPAF1 DBT THG1L DHRS4 BAX BNIP3L COX7C TIMM10 LAP3 PTCD3 COX7A2L DNAJC30 COQ10B NDUFB11 HCCS ALDH7A1 NIPSNAP3A GHITM MIMS2 DLST MRPL14 MRPS27 EFHD1 ALDH18A1 ARF5 ALDH1L2 MRPS26 PMPCB DMAC1 OCIAD1 MRPL20 ATP5F1C SUPV3L1 ATP5F1E LIG3 CHCHD7 NIPSNAP1 CRYZ FDPS PANK2 MRPS16 SMIM20 COXFA4 MCUR1 LACTB2 MTX1 ACSS1 GCAT IDH3B HSDL1 COASY PPIF MRPL44 TMEM205 GLOD4 GPT2 ATP5MK MRPS31 MRPL24 DCAKD MRPL27 TIMCC TRUB2 CHCHD10 MECR NDUFA12 COQ3 TXNRD1 AHCYL1 SUOX WARS2 PDP2 MRPL41 DLD CDK5RAP1 MPC1 PICK1 TIMM13 PMPCA TTC19 MRPL43 ACOT7 NDUFAF8 METTL8 FUNDC2 SLC25A13 PRELID3B MCUB PLPBP SHMT2 AFG3L2 MRPL47 SPR IARS2 DAP3 NDUFB3 NDUFA2 DLAT ABCB7 PGS1 CYB5B IDH3G RBFA C8orf82 NDUFS4 C6orf136 PRDX5 TWNK LETM1 IDI1 AKR7A2 SLC25A12 NDUFAF3 ACP6 TIMM17A TIMM29 MCCC2 LACTB PARK7 ERAL1 AADAT SLC25A28 BOLA1 COA1 SLC25A23 PDP1 HIBADH MTIF3 MTERF4 TMEM11 TRMT1 MRPL13 MRM3 NDUFA8 COA3 OAT SUCLA2 BNIP3 MICU2 MSRB2 PRKACA PLD6 COX5A NDUFB1 RMDN3 MTIF2 DNA2 SOD1 MRPS7 PMAIP1 MCAT PNPLA8 GLRX2 TFB2M CAT NDUFV3 TRMT2B MGST3 CARS2 PDK3 HAGH LYPLAL1 MRPL35 RHOT2 GSTZ1 PTRH2 NLN ACACA ALAS1 GSTK1 MRPS9 CASP9 AIFM1 FKBP8 HINT3 GSR ANGEL2 NIT1 MRPL17 ENDOG MIEF2 MRPL11 ATP23 SPRYD4 MPV17 ISCA2 SLC25A24 DNAJC11 CYC1 HMGCL EPHX2 PTRH1 MRPL21 TOMM40 DGUOK NT5DC3 MRPS11 PDE12 LYRM2 USP30 UQCRFS1 MTERF3 GTPBP6 APEX1 NDUFB9 MFN1 ALDH6A1 TMEM143 SUCLG2 MRPS12 HADHB FMC1 LRPPRC SLC25A36 GOLPH3 CLPP SDHAF1 PDF ECI1 PISD COMT FASTKD4 PPTC7 SLC25A14 NADK2 AARS2 LYRM4 UCP2 ATP5F1B LIPT2 GRPEL1 NDUFAF4 TIMM21 COX11 PDK2 NDUFS2 SLC25A5 ME2 COQ9 CHCHD1 GPX4 GARS1 SCP2 PDHA1 MTX3 MIEF1 MRPS21 C2orf69 FARS2 COX6B1 COX14 MRPL28 GPD2 MRRF MRPL51 SPTLC2 ATP5MC1 SOD2 UQCC3 MTFR1 ALDH9A1 PINK1 PGAM5 NDUFS6 TAMM41 VDAC3 ATPAF2 SCO2 ASPNAT NOA1 DHODH NOCT NDUFAF7 COA4 DHRS1 RECQL4 CHDH UQCRC2 CLPX MRPS25 PPA2 D2HGDH NUDT19 GCDH HSPD1 CASP8 NSUN2 IDE ABHD11 SND1 MTERF1 AGMAT NDUFS8 POLG2 ANTKMT YARS2 DTYMK ACAA1 NME6 NDUFB2 VDAC1 RIDA MRPL22 NDUFB10 ECHS1 ACAD9 SFXN1 DMAC2L MICOS13 PDK1 RDH14 PHYH ADCK1 MTG2 MRPL3 COA7 NRDC COX7A2 GUK1 UQCRQ ACADSB SLC25A6 TXNRD2 NDUFAF2 ROMO1 SFXN4 ECHDC1 FAM162A NDUFB4 TIMM50 COMTD1 ACAD8 MRPS15 SLC25A39 MRPL18 METTL5 GRPEL2 TRMU MMUT SNAP29 COQ7 CHPT1 RPIA ALDH1B1 MRPL57 QTRT1 ATP5MC3 COA6 UNG C1QBP MRPL15 CLYBL MCL1 SDHB NDUFA10 SLC25A46 ACOT13 HTRA2 PARS2 TOMM7 TMLHE STOM UQCC4 ABCB8 ALKBH7 TRMT5 MARS2 CYCS TRAP1 HDHD3 FH GATB MRPS22 MACROD1 MRPL49 MRS2 PPM1K MIGA1 AK4 NUBPL FDX1 LYPLA1 DMAC2 POLQ GOT2 MRPL9 BOLA3 TST MUL1 MTARC2 TRMT61B COA5 GRSF1 PREPL GFM2 PDHX HADHA FASTKD1 MRPS5 VPS13D HINT1 SDHC PNKD DBI CASP3 TOMM20 MRPL54 TIMM22 DELE1 GLS MRPS23 MTHFD2L AGPAT5 TMEM177 NDUFAB1 MARCHF5 PTGR3 FKBP10 GTPBP10 FPGS HSCB POLRMT SMDT1 MFF PAICS FASTKD3 GPAM APOOL AUH PDSS1 MAVS COX5B ATP5MC2 IMMT MRPS18A HIBCH MRPL58 SLC25A44 TCAIM NLRX1 FAHD1 PNPT1 MRPS18C NDUFS7 TFB1M YRDC IBA57 COX18 CCDC127 YBEY NDUFV1 DARS2 MRPL50 SLC25A4 LYRM1 PYCR1 NIPSNAP2 TIMM23 RPUSD4 ACSF3 TSPO GRHPR TIMM44 COQ5 BCKDK MRPL37 COQ10A SLC25A25 QRSL1 NDUFAF5 MTFMT SUCLG1 SPIRE1 MRPL55 CRY1 NSUN3 OSBPL1A RSAD1 TIMM8B NBR1 OGG1 PHB1 TACO1 PRDX4 MIMS1 MGME1 TRIAP1 NT5DC2 UQCRC1 CISD3 TOMM22 OGDH TXN2 MPST NUDT2 ARG2 MTCH2 GTPBP3 ELAC2 COX6C COQ6 COQ4 MTRES1 CPT1A SLC25A22 ATP5F1D EARS2 SLC25A15 ABHD10 TOMM70 HADH FOXRED1 HDHD5 VDAC2 EXD2 NUDT5 ACAT1 UQCRB CCDC51 CISD1 PUSL1 TFAM TARS2 SLC25A20 SLC30A9 ARMCX3 SLC25A19 FASTKD2 MRPL45 GFM1 METTL17 LYRM7 MIPEP MTRF1L NDUFS5 MDH2 ATAD1 FASN AASS NIF3L1 CBR4 UQCR10 PUS1 RPUSD3 AKAP1 MRPS35 AK3 MRPS33 OSGEPL1 PEX11B GADD45GIP1 TEFM MPC2 GFER MRPL42 ALKBH1 GUF1 DUT ALDH5A1 PLGRKT MTRFR TIMM17B C15orf61 MRPL16 HTATIP2 CYB5R3 UQCRH MRPS2 SELENOO SPG7 EHHADH MRPS30 CHCHD4 HIGD2A FBXL4 LONP1 SLC25A11 POLDIP2 RMND1 MRPL36 PRDX6 PCK2 ADCK2 COQ2 MRPL52 MRPL1 BCS1L PCCB SCO1 TMEM186 QDPR MICU1 OXSM DHTKD1 HSD17B10 HEBP1 TMEM70 SLC25A38 SLC25A3 STYXL1 RCC1L POLG SDR39U1 RFK SLC25A21 NDUFB7 TUFM FUNDC1 OXA1L DCXR AURKAIP1 SDHAF4 MRPS14 NDUFS1 ALDH4A1 CHCHD3 DHX30 NUDT9 ATP5PF MPV17L2 BAD NDUFA1 ACLY PRDX2 GLUD1 NDUFB6 OXCT1 PC TOMM34 PDSS2 DHRS7B NUDT8 TRMT10C RMDN1

Column: NIHMS2102290-supplement-10.csv--ENSG; NIHMS2102290-supplement-8.xlsx-Mito-LOCL-TL_mito_genes_only-ENSG
Genes (710): PRDX5 HCCS MRPS14 AGMAT FUNDC1 MRPL15 ACAD8 ACP6 ALKBH7 SLC25A19 NDUFS7 PGS1 EARS2 MMUT MTRFR DHRS7B CYCS COQ2 QTRT1 SLC25A44 NDUFAF4 TIMM29 MRPL32 LETM1 GFER CARS2 MRPS2 MPV17L2 HSCB PGAM5 PINK1 PREPL ACSS1 TMEM143 SLC25A15 UQCRH MRPS25 NDUFAB1 ECHDC1 TIMM22 GRHPR METTL8 NDUFA12 UQCC4 IMMT IDH3G ACAA1 BOLA1 DMAC1 MRPL27 MRPL28 ACLY LIG3 DGUOK NIT1 TMEM205 TXNRD1 NDUFB2 BOLA3 PDK3 MPV17 GPT2 MRPS35 ABCB8 STARD7 MRPL42 ATPAF1 TOMM20 NDUFB11 MFN1 BAD HSD17B10 MTIF2 SLC25A23 PHB1 CHCHD3 COXFA4 POLG AKR7A2 COA3 CHDH COQ10B MRPS7 TEFM SFXN4 MRPL17 OAT COQ3 CRYZ MTHFD2L COA6 HMGCL HIBADH NDUFA6 OXSM IVD AK4 CLPP EFHD1 CROT TRMT2B FIS1 DTYMK USP30 RIDA SDHAF3 BCKDHB RECQL4 DLD TMEM186 PPA2 MTO1 TSPO MRM3 FAHD1 METTL5 FASTKD1 BNIP3L HINT1 SDHB PDHX PC ALDH9A1 BCAT2 PTCD3 NAXE ATP5MK CHCHD7 NDUFS5 ACSF3 PLPBP ACAD9 TCAIM L2HGDH BCS1L GUK1 ALDH5A1 ATP5ME PDE12 ACAT1 NDUFAF7 CHCHD1 SLC25A1 COX6C PEX11B BCKDK AKAP1 CHCHD10 FASTKD4 NBR1 OSGEPL1 MMAB PAICS MRPS18C ERAL1 MTG2 COQ7 SCO2 MRPL47 DCXR NSUN2 GOT2 FBXL4 NUBPL GFM1 MPC2 PUS1 MRPS9 SUPV3L1 COX5A MIX23 LYRM2 NUDT5 MRPL19 OGDH HADH OXLD1 TARS2 NDUFB4 PDP1 SLC25A21 IBA57 NDUFS8 ALDH1B1 ATP5F1C AIFM1 CDK5RAP1 NDUFAF8 MTCH2 OXA1L MCUB LIPT2 HINT3 COX18 MCRIP2 FKBP8 UQCC2 MRPL50 ACOT7 TXNRD2 GLRX5 PDSS2 RARS2 FOXRED1 NUDT19 SMDT1 MRPS33 TOMM7 DLST UNG SLC25A13 AASS GLS SCO1 CHCHD5 SERAC1 DHRS4 RHOT2 TWNK MFF IDI1 PNPT1 AK3 GSTK1 TIMM17A PRDX3 LYRM1 RFK VPS13D DNA2 ALDH1L2 LYPLA1 MGST3 TIMM44 SND1 DCAKD PPTC7 PCCB RSAD1 NDUFS4 COQ5 ALDH4A1 PMAIP1 AUH MRPS5 NDUFS1 ANTKMT PARK7 COMT QDPR IARS2 VDAC1 TMEM70 NOCT CLPX SDHAF1 PPIF MIEF1 MTFR1 ECI2 POLQ SHMT2 QRSL1 TAMM41 YRDC NDUFV1 MARCHF5 MTERF1 RPUSD4 ABCB7 COQ4 TIMM13 COA4 MRPL1 NDUFV3 MRPS18A ALDH18A1 MGST1 AARS2 MRPL43 SELENOO PLGRKT FASTKD2 SLC25A24 HDHD3 THG1L MECR CYB5R3 HSPD1 NDUFB1 SOD1 GCDH PDP2 SLC25A36 LAP3 GPD2 MRPS15 GSR MAVS MRPS23 COA1 LYRM4 FH ATP5F1E PMPCB DBT SUOX GRPEL1 GSTZ1 TUFM AGPAT5 DHX30 ME2 COMTD1 PHYH ATAD1 EPHX2 NT5DC2 CISD3 MRS2 CLPB MIPEP GPX4 ATP5MJ OSBPL1A COX5B MMADHC GRPEL2 MRRF CBR4 MTFMT TRAP1 METAP1D IDH3B LONP1 APOOL STOM MRPL52 SDHAF4 ABCD3 SNAP29 ALAS1 HEBP1 RDH14 MIMS1 ASPNAT GARS1 UQCC3 MPC1 MTX3 NIF3L1 MRPS27 HTATIP2 SLC25A39 ECHS1 MRPS26 MRPL39 MRPS16 VDAC2 SLIRP FASTK SLC25A38 DLAT CHCHD2 TFB2M MRPS22 DNAJC11 TOMM22 TIMM21 LYRM7 TMEM65 PRDX4 RPUSD3 FASTKD3 MRPL35 NDUFB6 MRPL9 BNIP3 SPTLC2 COX6B1 PARS2 HAGH COX7A2 XPNPEP3 OGDHL BAX YBEY COA5 GATB COX7A2L NDUFAF5 MTERF3 SLC25A46 CYC1 PDK2 NAXD PCK2 ATP5PD CHCHD6 DHODH TOMM70 PTGES2 MCAT SLC25A28 CYB5B C15orf61 MTERF4 YARS2 DMAC2 NDUFA2 MCCC2 FMC1 D2HGDH MRPL13 C6orf136 PANK2 AADAT CHPT1 GLOD4 ATP5IF1 AFG3L2 MRPL51 PDF ECI1 GHITM MTARC2 ALKBH1 SLC25A3 POLDIP2 NDUFAF3 COASY RMDN3 ARMCX3 COQ9 MIGA1 MRPL4 TRMT5 ENDOG IDH2 COQ6 MRPL55 PTRH2 COX7C DUT HIGD2A COX7B ADCK2 NDUFA8 LRPPRC MRPL41 CCDC51 UQCRFS1 PDK1 NTHL1 MRPL36 SDR39U1 MRPL45 MICU2 METTL17 SLC25A12 NOA1 LACTB PRXL2A CISD1 SLC25A22 SUCLG1 DBI CCDC127 STYXL1 NDUFB7 NADK2 TXN2 YME1L1 TIMM23 VDAC3 COX11 TIMM17B TIMM50 ATP5F1B NUDT9 ISOC2 PUSL1 MCL1 UCP2 GPAM NME6 ARG2 APEX1 ATP23 COX14 NDUFB10 MRPS18B MDH2 MARS2 ALDH6A1 FARS2 NUDT2 ARF5 PHB2 GLRX2 NDUFB3 ATP5PF MRPS11 GFM2 TST ATP5MC3 PNPLA8 TFAM ATP5MC2 COA7 CASP3 MRPL54 MRPS30 ISCA2 SFXN1 MRPL40 PMPCA PICK1 SCP2 MRPL58 TIMCC CRY1 ATP5MC1 UQCRC1 MRPL18 RPIA OCIAD1 MRPL11 FUNDC2 MACROD1 HADHB POLG2 DDX28 MIEF2 GTPBP6 SLC25A6 GTPBP3 SUCLA2 LACTB2 DNAJA3 SUCLG2 CHCHD4 MRPL20 CASP9 HSDL1 TRMT1 TRUB2 PNKD TFB1M MPST MRPL14 SLC25A4 NDUFAF1 UQCRC2 UQCR10 COQ10A HSDL2 FKBP10 NUDT8 PYCR1 ROMO1 SLC30A9 MRPL24 C1QBP FDPS ACADS OXCT1 MAIP1 PTRH1 TACO1 TRMT61B MICOS13 DARS2 SLC25A20 TMEM14C MUL1 MRPS34 PDHB NRDC EXD2 GTPBP10 FDX1 GCAT MRPL34 TMEM177 NDUFS2 STOML2 PRDX6 PTGR3 NIPSNAP2 CAT DHTKD1 AURKAIP1 PDSS1 SLC25A25 NLRX1 NIPSNAP1 MIMS2 SMIM20 ACADSB SPG7 AHCYL1 MTIF3 MTHFD1L ACOT13 MRPL3 RMDN1 PISD ANGEL2 ABCB10 NIPSNAP3A SLC25A11 NDUFAF2 MGME1 RMND1 MRPL21 HADHA DMAC2L GUF1 SLC25A5 FAM162A TRIAP1 TOMM34 NLN LYPLAL1 VWA8 IDE NDUFB9 MTX1 HDHD5 ELAC2 PDHA1 SFXN2 CASP8 MSRB2 ATP5PB MTRES1 MTRF1L SPIRE1 SSBP1 POLRMT MCUR1 OGG1 DNAJC30 DELE1 CPT1A MALSU1 TRMT10C PLD6 MRPL49 FASN C2orf69 NDUFA10 RBFA SDHC TOMM40 SLC25A14 TTC19 NSUN3 DHRS1 ADCK1 MICU1 ABHD10 MRPS31 CEP89 NDUFA1 MRPL16 GLUD1 TIMM10 PRELID3B PRDX2 PPM1K HIBCH UQCRB GOLPH3 TIMMDC1 HTRA2 ABCD1 PRKACA RCC1L DAP3 FPGS MRPS12 NDUFS6 WARS2 NT5DC3 MRPL37 MRPL57 TMLHE EHHADH MRPS10 TMEM11 ALDH7A1 ATPAF2 SPRYD4 CLYBL UQCRQ MRPS21 GADD45GIP1 MRPL22 ACACA SPR TRMU TIMM8B ABHD11 MTCH1 C8orf82 MRPL44 ATP5F1D GRSF1

Column: NIHMS2102290-supplement-8.xlsx-No_CHX_vs_with_CHX_mito_only-Name
Genes (1056): PPA2 SPR BPHL MRPS24 MRPL55 NUDT9 TIMM13 HSDL1 GOT2 CYP27A1 NDUFB9 MRPL36 ASPNAT SDHAF3 DNAJC28 MYG1 SEPTIN4 NDUFA11 ELAC2 NDUFA7 MLYCD MUL1 PCBD2 LACTB2 HMGCL SFXN1 BCL2L11 ALDH2 RARS2 AFG1L MFF PNKD SDR39U1 DMGDH IMMP2L FASTKD5 NFU1 COA3 MTO1 ALDH1B1 YME1L1 TUFM PDK3 GFM1 TIMM44 ECHS1 CHDH PXMP4 TSPO UQCRB IBA57 CKMT1B SLC25A26 GATC HIBCH COQ10A PTCD2 GTPBP3 SLC25A21 NDUFA2 PNPT1 PPOX NDUFV2 MRPS34 HIGD1A AK2 COQ7 NT5DC3 SLC25A11 PRDX3 HDHD5 PANK2 NIPSNAP1 MIMS1 COMT RBFA HSD17B4 ADHFE1 ABCD2 PRODH HAGH MRPL21 MTIF3 MFN1 MTRFR RECQL4 MAVS SUOX AKAP10 PUSL1 MRPL34 GLRX2 MRPL44 TXN2 TTC19 MAIP1 MTFMT MTERF3 STYXL1 ABCB8 L2HGDH GDAP1 EXD2 BID ENDOG TIMM10 MRPS18A CASP8 POLRMT CAT PLSCR3 SOD2 MTRF1L MAOA TIMM10B CYB5R3 MTPAP MTG1 AK3 MTERF2 MRPL10 MRPL45 DUS2 SLC25A10 QTRT1 MTX2 YBEY SPG7 DECR1 PYCR1 CS MTFR2 DNA2 MSRB2 THEM4 HADH PCCB ACAD10 HEBP1 PRDX6 FIS1 SUCLA2 DNAJC4 SDHD POLG PPIF BCL2 FAM185A TARS2 DHRS2 TMEM186 DCAKD PGS1 CISD1 ALKBH7 MRM3 REXO2 NDUFAF7 HSPE1 PRELID2 DAP3 POLG2 GPD2 MRPL14 SFXN3 STX17 MRPL11 MARCHF5 ATP5ME SPRYD4 TMLHE RCC1L LYRM4 ATP5PF RPIA DNAJC30 SERHL2 BAD MRPL27 COX5A DGLUCY POLB SUCLG1 SURF1 NDUFAF2 OSGEPL1 MRM1 MRPL24 PTRH2 NDUFS6 MRPL30 RFK CMPK2 PPTC7 ISOC2 GARS1 GRSF1 NME6 APOOL SLC25A53 CYCS TIMM17A CDK5RAP1 IDH3B SDHB GPT2 TIMM23 MRPL39 FTH1 CHCHD6 NDUFB5 SUCLG2 MTRF1 TMEM143 UQCR10 CCDC51 SLC25A12 PET100 NDUFB11 NDUFB7 NDUFA13 NT5M OPA3 CPT2 COX11 ACSF3 ATP5MC2 ACADSB CYC1 MRPS28 MRPS22 COX6B1 UQCRC2 CEP89 TEFM COX16 ACP6 TRIAP1 ALDH6A1 MRPL18 ATP5PO CSKMT GLUD2 APEX1 ECI1 IDH2 MGME1 ISCA2 TOMM20 BAX METAP1D TIMM21 PHB1 D2HGDH C2orf69 LAP3 TFAM ABCD1 PARK7 MRPS6 ATP5IF1 HSCB IARS2 ABCB10 ALDH1L1 TRMT5 BCO2 MCUR1 MRPL37 NUBPL C5orf63 GTPBP6 PMPCA SDHAF1 NTHL1 COX10 HSD17B8 MRPS12 PDP2 PYCR2 LYPLAL1 ATP5MC3 OGDHL TRMT61B CHPT1 GCDH EARS2 PRKACA MRPS16 MTX1 GATM COQ10B NDUFC2 OPA1 STOM ANTKMT MCU COA1 HTD2 ATP5MF-PTCD1 ARF5 ACSL6 MRPS5 PNPO NIPSNAP3B SLC25A51 ACADVL PHYH ECHDC1 AIFM1 PDF MRPS15 MACROD1 TWNK GFM2 NDUFAF4 POLQ RHOT1 DMPK MIGA2 ETFBKMT SLC25A48 CHCHD7 FDX2 PCK2 MYO19 OXA1L TRMT10C BNIP3 MMADHC PTRH1 HINT1 MRPL35 BOK ABCB7 ABCB6 NDUFAF1 SLC25A32 ATP5MC1 BAK1 COX7C MGST3 ATAD3A DHRS7B NDUFS7 CHCHD5 MTFP1 TMEM126A AMACR COA4 AUH ACAD8 NUDT5 NSUN4 CYP27B1 ADCY10 MOCS1 PRXL2A LYPLA1 KGD4 ARMCX3 STOML2 AGPAT5 NME3 HARS2 BBC3 PARS2 ISCU ACACA ATP5PD ACOT13 ATP5F1A DHX30 GCAT SAMM50 PDK2 MRPL28 PRKN PRDX5 IVD LYRM9 MTFR1 ARMC10 AADAT ALDH5A1 NSUN3 COX7B MCEE FH TFB1M SLC25A13 SLC25A42 MTARC2 MTRES1 MGST1 GLOD4 MCRIP2 GUF1 ATP5MF DHTKD1 ALDH7A1 TMEM126B LONP1 SLC25A38 NAXE ETFB C6orf136 HINT2 MRPL4 DMAC1 ALDH4A1 CBR4 TOP1MT NIPSNAP2 EPHX2 MRPS14 COQ2 CASP9 TIMM9 PRELID3A GOLPH3 LRPPRC GSTK1 MRPL32 SPTLC2 COQ8A AGK SIRT5 MCL1 TIMM29 HSPA9 SLC25A33 ALDH9A1 KYAT3 ISCA1 IDE HSD17B10 ETFA PPM1K MTHFD2L ETHE1 HADHA FDXR CLYBL MTIF2 GRPEL2 METTL15 PNPLA8 MTCH2 TRIT1 COA8 TOMM20L NLRX1 ACAA2 PDSS2 NDUFV1 SDHA TRAP1 HIBADH BIK LDHD NDUFAF8 FDX1 COA5 MRPS30 TIMM8B AHCYL1 MRPL20 HEMK1 ATP5MJ SLC25A40 MTARC1 MRPS25 NADK2 PITRM1 OXSM SLC25A44 MRPL54 UQCRC1 NDUFA12 UNG VPS13D NDUFA5 NDUFS2 MPC2 TRUB2 MMAA CMC1 COXFA4 NFS1 ATPAF2 FMC1 MTHFD1L HTRA2 SDHAF2 COASY BNIP3L ATAD1 NDUFB3 SIRT4 OXNAD1 MICU2 TDRKH NUDT8 SLC25A39 MRPL50 PDHA1 NDUFB2 TIMM50 SUPV3L1 SLC25A46 AGPAT4 RTL10 MICOS10 TRNT1 NDUFS8 TOMM7 COA7 FASN PUS1 TRMT2B CYB5B OCIAD1 TOMM70 SNAP29 DMAC2L CHCHD4 ACAT1 TACO1 SELENOO HTATIP2 GSTZ1 MTERF4 CMC4 DNAJC15 TCAIM NDUFB6 GRPEL1 NGRN UQCRH SLC25A24 ROMO1 TIMM17B C15orf61 RIDA OGDH UCP2 NRDC GHITM COMTD1 NUDT13 MARS2 AIFM2 BOLA1 DNM1L BOLA3 MRPL2 PAICS SLC25A27 COQ3 SLC25A28 GCSH BLOC1S1 UQCC4 MRPS9 MRPL17 ATP23 NIPSNAP3A ACSL1 DHRS4 ATPAF1 DELE1 SMDT1 LYRM2 FAM162A RSAD1 MRPS2 USP30 DTYMK SHMT2 SLC25A1 PRELID3B NNT NMNAT3 SLC25A14 MCCC2 TIMM8A NDUFAF3 DDX28 VWA8 MRPS33 TOMM40 MUTYH ALKBH1 ACCS SCO2 ACAD9 MRPS17 SLC25A19 TST SMIM8 NDUFA6 RNASEH1 ACOT7 MRPL23 TOP3A CPT1C SLC25A25 CISD3 COXFA4L3 THG1L NDUFAF6 PINK1 LYRM1 TIMMDC1 SARS2 TXNRD1 MFN2 RMDN1 DIABLO MRPS11 NDUFB4 MIPEP APOO UQCC2 FOXRED1 TMEM65 METTL5 NBR1 NDUFC1 SDHAF4 DARS2 LIPT1 NUDT19 ECH1 MRRF MRPS26 FLAD1 NDUFA3 NOA1 SETD9 SLC25A30 METTL17 RTN4IP1 COQ8B MRPL43 ACSS1 MSRB3 YRDC SLC25A45 MRPS27 LETM2 MTX3 ACOT2 ATP5MK PTGES2 NUDT2 CPS1 SPIRE1 PREPL MPST ACO2 HSDL2 BCL2L13 VDAC1 CHCHD2 PARL GUK1 TRMT1 ACAD11 COX5B OXR1 BCL2L1 PMAIP1 PEX11B MRPL41 BCS1L SFXN2 AKR7A2 COX20 PHB2 MRPS35 BCKDK CCDC127 CHCHD3 OXCT2 BCKDHA CCDC90B C8orf82 CROT AKAP1 GRHPR TOMM34 RHOT2 METTL8 TOMM5 MRPL47 SLC25A35 NT5DC2 ACADL PTGR3 MTERF1 TFB2M ADCK1 FDPS BCAT2 GFER CHCHD10 MRPL33 MRPL57 MIEF1 COX17 OXCT1 LIPT2 LETMD1 NDUFS5 PLGRKT TMEM14C ETFDH DHODH GADD45GIP1 MSRA VARS2 CPOX METTL4 PDK4 ME2 COX18 NIT2 UQCR11 PRDX4 MCAT PIGBOS1 IMMP1L IDH3A COQ9 EHHADH LARS2 MRM2 LYRM7 NDUFB10 COX7A2 PRORP FHIT SOD1 NAXD ALDH18A1 AURKAIP1 CLPP HINT3 NSUN2 CARS2 GATD3 MGARP PDK1 AARS2 MRPL58 SLC25A5 GPAM LIAS ATP5F1D SQOR COX4I1 CKMT1A NIF3L1 CRAT AASS SLIRP SLC25A36 SLC25A20 DHRS1 ETFRF1 CLPX MTHFD2 TAMM41 COQ4 TIMM22 RDH14 PAM16 MIX23 TMEM70 UQCRQ MRPL19 TSFM MCCC1 COQ5 SLC25A43 DBT DMAC2 NDUFAF5 TRMU SLC30A9 PTCD3 ACOT11 SLC25A34 MRS2 KARS1 XPNPEP3 ACADS MALSU1 MAOB ACOT9 EFHD1 PDHX MPC1 PDPR ABHD10 IDH3G FASTKD4 RMND1 AFG3L2 SLC25A22 COX19 ACLY RAB24 SLC25A23 LETM1 TOMM22 PET117 FECH PC CMC2 THNSL1 FXN GSR MPV17 CA5B FUNDC2 SIRT3 ERAL1 ACSM3 NDUFA1 MRPL1 ACSF2 MRPL52 MRPL40 CASP3 ABAT MRPL13 GTPBP10 NDUFA8 PXMP2 CRYZ ADCK5 COX15 MRPS23 GLS PDSS1 MRPL42 DLD MRPL22 AGMAT DLAT LIG3 TMEM11 SDSL PRSS35 MPV17L2 FKBP10 NUDT6 YARS2 MRPL16 OSBPL1A NME4 PIF1 SFXN4 CPT1A HSPD1 FASTKD3 DGUOK GLS2 PTPMT1 NDUFS3 NDUFV3 ARMCX2 NDUFB1 NIT1 ATPSCKMT IFI27 CBR3 MTHFS UQCC3 COX6C ATP5MG VDAC2 PLPBP ATP5F1C NDUFA9 MTG2 PMPCB NDUFA10 NDUFS1 POLDIP2 ACACB FPGS SUGCT MRPL46 PDP1 IMMT DUT MRPL15 OXLD1 ECSIT MRPS18C UCP3 SLC25A16 QDPR FASTK RPUSD3 NARS2 STARD7 RDH13 PRELID1 ECHDC2 RAB5IF MRPL12 ARMCX6 SMIM20 HOGA1 PRDX2 MRPL9 CHCHD1 PLD6 MRPL3 MRPS10 TMEM205 CLPB PISD PDHB VDAC3 NLN ECI2 MICU3 FASTKD2 DCXR GPX4 LACTB HCCS MMAB PRIMPOL PGAM5 TMEM177 PDE12 GLDC RPUSD4 BCKDHB MMUT COX6B2 MRPS21 MRPL48 PICK1 CRLS1 SLC25A37 ATAD3B COX6A1 MRPL51 ALDH3A2 DNAJC11 MTCH1 COX8A CRY1 SLC25A6 HDHD3 DLST SLC25A3 EXOG ATP5F1B NDUFAB1 MICU1 NAGS MIMS2 ALAS1 BCL2L2 UQCC1 PDE2A MTFR1L DNAJC19 ACADM FAHD1 WARS2 ABCD3 GLUD1 QRSL1 MRPS31 MIGA1 ABHD11 MCUB ARG2 TK2 ADCK2 SLC25A15 SLC8B1 CPT1B FKBP8 LDHB UQCRFS1 ACAA1 HADHB OGG1 ATP5PB NOCT DBI SFXN5 DNAJA3 SERAC1 HIGD2A SCO1 MIEF2 OMA1 ALDH1L2 TXNRD2 PCCA PTCD1 MDH2 IDI1 SLC25A4 ANGEL2 GATB MRPL38 FARS2 COX7A2L TIMCC MICOS13 MRPL49 MECR GLRX5 MISO1 SPHK2 FAHD2A COQ6 FBXL4 RMDN3 OAT SDHC C1QBP SLC25A29 MRPS7 COX14 ACSS3 ARL2 AK4 TOMM40L COA6 GPX1 FUNDC1 NDUFB8 SYNJ2BP SSBP1 SCP2 SND1 NDUFS4 MRPS18B ATP5F1E SPATA20 GLYCTK FASTKD1

Column: NIHMS2102290-supplement-8.xlsx-Mito-LOCL-TL_mito_genes_only-Name
Genes (715): NLRX1 TOMM20 FH MRPL57 TOMM70 THG1L YRDC FKBP8 MRPL51 PC ALDH7A1 BCS1L PRDX6 GTPBP6 MICU2 STOML2 PDE12 ALDH1B1 MRPS10 SPRYD4 MSRB2 C15orf61 SLC25A28 TRMT61B CHCHD4 TUFM MTERF1 SDHC MMUT PCK2 LAP3 FAM162A VDAC2 PPIF COXFA4 UQCR10 PRXL2A SLC25A21 PEX11B CHCHD1 METTL8 MRPS18A NLN FARS2 TXNRD1 PDF FIS1 ALDH9A1 GCAT SLC25A14 HINT1 SLC25A25 MICOS13 ACAA1 CRYZ TAMM41 MRPL39 TOMM22 MARCHF5 TIMM17A PDP2 STARD7 MRPL34 ACACA MRPS27 NUBPL MTIF2 PNPLA8 TIMM23 TRMT5 OSBPL1A ANGEL2 NOA1 COA4 MFN1 SND1 MRPS15 EXD2 C6orf136 NIPSNAP3A PMPCB MRPS2 NDUFS1 MRPS33 TOMM34 CISD1 TTC19 MGST3 SLC25A12 MTERF3 COX7A2L RECQL4 CYB5R3 CCDC127 OXCT1 NDUFB9 PINK1 SUOX YARS2 PMPCA TMEM65 NAXD ABCB7 BAX SLC25A3 ABCB8 HSDL2 MT-CO3 CAT COQ5 UQCC3 AASS ATP5ME PDK2 ABCD3 CYC1 DCXR GSTZ1 HADH RMDN3 GRHPR MPC1 NADK2 METAP1D SOD1 SOD2 TFB1M HSPD1 MRPL36 ACAD9 SPG7 GOT2 TRMU DBI ALDH18A1 HDHD3 ALDH1L2 MRPS23 IDH2 VDAC3 FUNDC1 ABHD10 PTCD3 DHODH XPNPEP3 TRAP1 COQ6 SLC25A11 FASTKD3 BOLA1 POLG2 PAICS GUK1 MRPL42 HIBCH CHCHD10 PPTC7 PTRH2 CASP3 ATPAF1 FASTK MRPS7 TMEM205 AK3 PCCB NDUFAF2 ATP5MJ TFAM COX5B NUDT8 POLG ATP5MC1 D2HGDH FAHD1 HIGD2A SLC25A4 COX7B MTG2 PDHB UQCRFS1 SLC25A36 MRPL37 PHB1 TMEM186 MRPL13 HAGH RCC1L PTGES2 GFM2 DHX30 PDHX CHDH AGPAT5 TRIAP1 COA1 MRPS9 OGDHL OGG1 CHCHD6 GRSF1 MTX3 MRPS5 COQ10A MRPL41 ALAS1 MRPL19 OSGEPL1 MRPL35 NDUFA12 PPM1K GPD2 ROMO1 GATB ATAD1 NIPSNAP1 SLC25A38 HSDL1 MCUR1 ATP5MC2 MRPS30 BCKDK COQ2 DLD MRPS26 ARF5 UQCRB NDUFS5 ECI1 ATP5F1E MCCC2 IARS2 MALSU1 DMAC2 CISD3 ATP5IF1 MT-CYB MPST ERAL1 MIMS1 DHRS7B FKBP10 CHCHD2 MRPS21 LONP1 PDK3 MT-ND5 MRPL22 SSBP1 PRELID3B COX6B1 MAIP1 DNAJC30 ATP23 MRPL54 MRPL45 PNPT1 APOOL TRMT1 TIMM22 OAT SERAC1 LETM1 TOMM40 ABCB10 PRDX5 SLC30A9 GLUD1 ATP5PF MIMS2 ME2 SPTLC2 C8orf82 EHHADH NTHL1 ACADSB TST UNG PPA2 POLQ COX11 MRPL16 MTRF1L UQCC4 NDUFB6 MRPL21 TFB2M IDI1 ACOT13 UCP2 ABCD1 MRPL58 MTRFR MRS2 SUCLG1 PTRH1 GCDH RPUSD4 MTHFD1L ACSF3 ATP5F1C SELENOO VWA8 ATP5F1D TARS2 FDPS YBEY DNA2 SUCLA2 LYRM2 HADHA PLD6 IDH3G GFM1 SPIRE1 NDUFB2 MIGA1 TIMMDC1 MRPL43 GSR SLC25A5 DNAJA3 SLC25A13 GTPBP3 SDR39U1 AFG3L2 ASPNAT ISCA2 HSCB MMAB DHRS4 CARS2 PDSS1 ECI2 TMEM177 L2HGDH UQCRQ PARS2 OXSM DLAT NDUFAF3 MGME1 HEBP1 PICK1 NAXE PDHA1 MRPS18B STOM LYPLAL1 MRPS14 DUT HINT3 MFF NDUFV3 MIEF2 ATP5MC3 MRPL3 MTX1 LIG3 MRPL50 AUH CHCHD3 NDUFA8 PGAM5 MRPL9 FASTKD4 AKR7A2 TMEM14C CASP9 MRPS18C PLGRKT MTHFD2L SNAP29 NDUFA1 NME6 AADAT LYRM4 DBT QTRT1 RHOT2 SPR GARS1 CEP89 PARK7 BNIP3L MRPL47 SMIM20 HSD17B10 MRPS25 NBR1 SLIRP NUDT5 DARS2 ALDH6A1 RDH14 MRPL55 TIMM8B METTL5 ATP5PD COQ10B TOMM7 SDHAF4 GLOD4 MCAT MPC2 RMDN1 ALKBH1 GLRX2 GPAM CLPX MTRES1 MTCH2 LYRM7 RFK ACAD8 DNAJC11 PRDX2 CLPP HDHD5 DHTKD1 SCP2 FOXRED1 OGDH MRM3 COX6C CHCHD5 ATP5F1B SDHB DMAC2L MRPL14 COMT COASY TIMM10 FBXL4 PUS1 DLST MRRF NIPSNAP2 NDUFAF8 COA3 ADCK2 NT5DC2 NDUFV1 AARS2 CASP8 AHCYL1 YME1L1 NDUFS4 HCCS SLC25A20 GFER RBFA COX7C DGUOK MRPL20 MRPS11 UQCC2 GPX4 MT-CO1 MTARC2 PREPL MACROD1 FASTKD1 ALDH4A1 COX18 LACTB MPV17L2 NUDT2 COX14 POLDIP2 OCIAD1 VPS13D TMLHE ACP6 ARMCX3 MRPS34 GSTK1 AIFM1 GPT2 NUDT19 NDUFAB1 PRKACA LACTB2 QDPR MRPS16 CROT PRDX3 ARG2 ACOT7 NIT1 NDUFS6 MDH2 CCDC51 RPIA COQ7 PISD MRPS31 NOCT FASTKD2 OXA1L MRPL1 GRPEL2 ABHD11 TIMM17B NDUFB11 CRY1 TWNK SDHAF1 UQCRH COA5 AURKAIP1 PMAIP1 NDUFB1 CYCS ECHS1 RPUSD3 MAVS ADCK1 COA6 TIMCC NDUFA10 MTFMT MIEF1 IMMT EFHD1 NDUFAF5 ANTKMT PDK1 HIBADH PUSL1 CLYBL MRPL24 DDX28 MICU1 TRUB2 MRPS22 BCKDHB COQ3 C1QBP NDUFB4 QRSL1 MRPL11 MRPL15 GADD45GIP1 MCUB GTPBP10 PHB2 FASN DHRS1 PNKD MRPL52 BOLA3 NUDT9 GLS ATP5PB SFXN4 SUCLG2 GUF1 PTGR3 TMEM11 MRPL17 IDH3B COQ4 IBA57 STYXL1 IVD TRMT2B MRPL27 HMGCL MECR HTATIP2 AGMAT COMTD1 RSAD1 CHCHD7 BAD PRDX4 VDAC1 TIMM50 MTFR1 METTL17 NDUFS8 TCAIM CBR4 MPV17 ALDH5A1 PLPBP TXNRD2 MRPS12 AK4 TXN2 UQCRC1 DMAC1 PYCR1 MIPEP SLC25A1 MIX23 SLC25A23 MTCH1 COA7 LRPPRC ACAT1 ISOC2 TMEM143 NDUFS2 MTERF4 ACLY ATPAF2 SLC25A46 TIMM29 NDUFA6 PDP1 ENDOG NIF3L1 PGS1 TSPO FMC1 MRPL4 OXLD1 FDX1 RIDA SUPV3L1 C2orf69 FUNDC2 TACO1 NSUN2 SDHAF3 MMADHC NRDC TMEM70 BNIP3 EARS2 ECHDC1 POLRMT PHYH PDSS2 MRPL44 RARS2 SCO2 DAP3 RMND1 NT5DC3 ACSS1 MRPS35 ATP5MK SFXN1 NDUFA2 CHPT1 ALKBH7 SLC25A22 LIPT2 GRPEL1 SLC25A44 SFXN2 NDUFAF1 NDUFAF4 MRPL40 NSUN3 SLC25A39 ELAC2 WARS2 TRMT10C CPT1A HADHB TIMM44 NDUFAF7 LYPLA1 BCAT2 CDK5RAP1 MRPL49 AKAP1 NDUFB3 MCRIP2 COX7A2 SLC25A19 ACADS DTYMK PANK2 APEX1 SCO1 TEFM SLC25A24 GOLPH3 SLC25A6 COX5A MRPL18 DELE1 COQ9 MUL1 UQCRC2 NDUFB10 NDUFS7 FPGS SHMT2 GHITM MARS2 IDE CYB5B MGST1 LYRM1 TIMM13 NDUFB7 MRPL28 CLPB EPHX2 TIMM21 USP30 MRPL32 SMDT1 HTRA2 SLC25A15 MCL1 GLRX5 MTIF3 MTO1 DCAKD
